Gene lists read by software from the paper's tables and supplementary files (Rummagene). Names were converted to human gene symbols, whatever the organism studied; row order is not kept.

Genes (669): AARS2 AASS ABCB10 ABCC4 ABCD3 ACAD11 ACAD9 ACADM ACADVL ACAT1 ACLY ACO2 ACOT9 ACTL6A ACTR1A ADAR AFG3L2 AGK AHNAK AIFM1 AKAP8L ALDH16A1 ALDH18A1 ALDH1B1 ALDH2 ALDH3A2 ALDH4A1 ALDH5A1 ANAPC5 ANAPC7 ANOS1 ANXA1 AP2A1 AP2A2 AP2M1 APC APOD AQR ARHGAP35 ATAD3A ATP1A1 ATP1A3 ATP1B1 ATP1B3 ATP2A2 ATP5F1A ATP5F1B ATP5F1C ATP5F1D ATP5ME ATP5MF ATP5MG ATP5MK ATP5PB ATP5PD ATP5PF ATP5PO ATP6V1A B3GALT6 B4GAT1 BAG2 BANF1 BCAP31 BCKDHA BCKDHB BCS1L BRCC3 BRI3BP BRIX1 BSG BYSL C1QBP CAD CANX CARS2 CAT CCAR2 CCDC51 CCNB1 CCNB3 CCT2 CCT3 CCT4 CCT5 CCT6A CCT7 CCT8 CD276 CDC23 CERS2 CHCHD1 CKAP4 CKMT1A CLASP1 CLTC CNIH4 COLGALT1 COPA COPB2 COQ8A COQ8B COX15 COX4I1 COX5A CPD CPSF1 CS CSNK2B CTCF CUL1 CYB5R3 CYC1 DAD1 DAP3 DARS2 DBT DDB1 DDOST DDX21 DDX28 DDX41 DDX50 DDX54 DERA DHRS2 DHTKD1 DHX15 DHX29 DHX30 DHX9 DIMT1 DLAT DLD DLST DPM1 DPYSL2 DSC1 DSG1 DSP DYNC1H1 DYNC1I2 DYNC1LI1 DYNLT1 EARS2 EBNA1BP2 ECH1 ECHS1 EEF1G EFTUD2 EIF2S1 EIF3A EIF3B EIF3D EIF3E EIF3F EIF3L ELAC2 ELAVL1 EMC1 ENO1 ENPP1 EPB41 EPB41L1 EPB41L2 EPB41L3 EPB41L5 EPHX1 ERAL1 ESYT1 FAM120A FARP1 FARP2 FASTKD1 FASTKD2 FASTKD4 FAU FMNL2 FSTL1 FTH1 FTL GADD45GIP1 GALNT3 GANAB GAPDH GFM1 GLDC GLG1 GLS GNPTAB GOLIM4 GOT2 GPC1 GPC4 GPD2 GTF3C3 GTPBP10 GYG1 GYS1 H1-10 H4C1 HACD3 HADHA HADHB HECTD4 HIGD1A HINT2 HMGCL HNRNPA0 HNRNPA2B1 HNRNPAB HNRNPD HNRNPDL HNRNPF HNRNPK HNRNPL HNRNPM HNRNPR HNRNPU HNRNPUL1 HNRNPUL2 HP1BP3 HSD17B10 HSD17B12 HSP90AB1 HSP90B1 HSPA5 HSPA8 HSPA9 HSPD1 HSPE1 HYOU1 IARS2 IBA57 IGF2BP1 IGF2BP2 IGF2BP3 IGF2R IGFN1 ILF2 ILF3 IMMT ISOC2 ITGA2 ITGA5 ITGA6 ITGB1 JUP KGD4 KIDINS220 KPLCE KPNA2 KPNB1 KPRP LAMA5 LAMB1 LAMC1 LARP1 LARP7 LAS1L LETM1 LGALS3BP LMAN1 LNPEP LONP1 LRP2 LRPPRC LRRC59 LTV1 MALSU1 MAN2A1 MAP1A MATR3 MCAT MCCC1 MCCC2 MCU MDH2 MDN1 ME2 MED14 METTL15 METTL17 METTL25 MICU1 MIEF1 MLYCD MOGS MOV10 MRM1 MRM2 MRM3 MRPL1 MRPL10 MRPL11 MRPL12 MRPL13 MRPL14 MRPL15 MRPL16 MRPL17 MRPL18 MRPL19 MRPL2 MRPL20 MRPL21 MRPL22 MRPL23 MRPL24 MRPL27 MRPL28 MRPL3 MRPL30 MRPL32 MRPL33 MRPL34 MRPL35 MRPL36 MRPL37 MRPL38 MRPL39 MRPL4 MRPL40 MRPL41 MRPL42 MRPL43 MRPL44 MRPL45 MRPL46 MRPL47 MRPL48 MRPL49 MRPL50 MRPL51 MRPL52 MRPL53 MRPL54 MRPL55 MRPL57 MRPL58 MRPL9 MRPS10 MRPS11 MRPS12 MRPS14 MRPS15 MRPS16 MRPS17 MRPS18A MRPS18B MRPS18C MRPS2 MRPS21 MRPS22 MRPS23 MRPS24 MRPS25 MRPS26 MRPS27 MRPS28 MRPS30 MRPS31 MRPS33 MRPS34 MRPS35 MRPS5 MRPS6 MRPS7 MRPS9 MSH2 MSH3 MSI2 MTERF3 MTERF4 MTG1 MTG2 MTHFD1L MTIF2 MTIF3 MTPAP MTREX MYBBP1A MYO1B MYO1C MYO1D NBPF15 NCAM1 NCLN NCSTN NDUFA5 NDUFA9 NDUFAB1 NDUFAF3 NDUFAF4 NDUFB10 NDUFS2 NDUFS3 NDUFS7 NDUFS8 NF2 NIPSNAP1 NIPSNAP3A NNT NOA1 NOB1 NOL9 NOS1AP NSUN4 NT5DC2 NTN1 NUCLEOLIN NUP210 OAT OGDH OGDHL OPA1 OSBPL8 OSTC OXA1L PABPN1 PAM16 PARP1 PAXBP1 PC PCCA PCCB PDCD4 PDHA1 PDHB PDHX PDK1 PDK2 PDK3 PFN1 PGAM5 PGK1 PGRMC1 PHB1 PHB2 PIP5K1A PITRM1 PLD1 PLD2 PLOD1 PLOD2 PLOD3 PLP1 PLXNB2 PMPCA PMPCB PNO1 PNPT1 POLDIP2 POLR2A POLR2B POLR2E POLRMT PRDX4 PRKDC PRORP PRPF8 PSMA1 PSMA2 PSMA3 PSMA4 PSMA5 PSMA6 PSMB1 PSMB2 PSMB3 PSMB4 PSMB5 PSMB6 PTBP1 PTCD1 PTCD3 PTGFRN PTPN3 PUF60 PWP1 PYCR1 PYCR2 RACK1 RALY RARS2 RBFA RBM28 RBM34 RBM39 RBMX RCC1L RHOT1 RHOT2 ROMO1 RPA1 RPA3 RPF2 RPL14 RPL17 RPL18 RPL18A RPL19 RPL23 RPL23A RPL27 RPL27A RPL29 RPL31 RPL35 RPL4 RPL5 RPL6 RPL7 RPL7A RPN1 RPN2 RPS10 RPS11 RPS12 RPS13 RPS14 RPS15 RPS15A RPS16 RPS17 RPS18 RPS19 RPS2 RPS20 RPS21 RPS23 RPS24 RPS25 RPS27 RPS27L RPS28 RPS29 RPS3 RPS3A RPS4X RPS5 RPS6 RPS7 RPS8 RPS9 RPSA RPUSD4 RRP12 RSL1D1 RUVBL1 RUVBL2 S100A8 S100A9 SAMM50 SBK2 SDC2 SDHA SERPINB12 SF3A1 SF3B1 SF3B2 SF3B3 SFXN1 SGPL1 SHMT2 SLC12A2 SLC1A3 SLC1A5 SLC25A1 SLC25A10 SLC25A11 SLC25A12 SLC25A13 SLC25A3 SLC25A5 SLC3A2 SLIRP SLIT2 SMC2 SMC4 SNRNP200 SNRNP70 SNRPA SNRPA1 SNRPB2 SNRPC SNRPD1 SNRPD2 SNRPD3 SNRPE SNRPF SON SPOUT1 SPR SPTAN1 SPTBN1 SREK1 SRP14 SRPK1 SRSF1 SRSF10 SRSF2 SRSF3 SRSF5 SRSF7 SSBP1 STOML2 STRBP STT3A SUCLA2 SUPV3L1 SURF4 SYNCRIP TACO1 TARS2 TCP1 TECR TEFM TFAM TFB1M TFB2M TFRC TGM1 TGM3 THOC1 THOC2 THOC6 TIMM44 TIMM50 TMEM256 TMEM33 TOP1 TRA2A TRA2B TRAP1 TRIM28 TRRAP TRUB2 TSR1 TUFM TWNK U2AF2 U2SURP UPF1 UQCC5 UQCR10 UQCRC1 UQCRC2 VANGL1 VARS2 VCP VDAC1 VDAC2 VDAC3 VWA8 WARS2 WDR26 XAB2 XPR1 XRCC5 XRCC6 XRN2 YARS2 YBX3 YME1L1 YTHDC2 ZFR ZNF300 ZNF326 ZYG11A
Column: 41467_2021_23702_MOESM4_ESM.xlsx-PGs_Ricarda_LSU-SSU-Gene_names
Caption: from a human cell line lacking GTPBP6, which accumulate assembly intermediates that contain GTPBP7, GTPBP**1**  Supplementary Data 1

Genes (79): CHCHD1 DAP3 GADD45GIP1 MRPL1 MRPL10 MRPL11 MRPL12 MRPL13 MRPL14 MRPL15 MRPL16 MRPL17 MRPL18 MRPL19 MRPL2 MRPL20 MRPL21 MRPL22 MRPL23 MRPL24 MRPL27 MRPL28 MRPL3 MRPL30 MRPL32 MRPL33 MRPL34 MRPL35 MRPL36 MRPL37 MRPL38 MRPL39 MRPL4 MRPL40 MRPL41 MRPL42 MRPL43 MRPL44 MRPL45 MRPL46 MRPL47 MRPL48 MRPL49 MRPL50 MRPL51 MRPL52 MRPL53 MRPL54 MRPL55 MRPL57 MRPL58 MRPL9 MRPS10 MRPS11 MRPS12 MRPS14 MRPS15 MRPS16 MRPS17 MRPS18A MRPS18B MRPS18C MRPS2 MRPS21 MRPS22 MRPS23 MRPS25 MRPS26 MRPS27 MRPS30 MRPS31 MRPS33 MRPS34 MRPS35 MRPS5 MRPS6 MRPS7 MRPS9 PTCD3
Column: 41467_2021_23702_MOESM4_ESM.xlsx-PGs_Ricarda_LSU-SSU-Unnamed_17
Caption: from a human cell line lacking GTPBP6, which accumulate assembly intermediates that contain GTPBP7, GTPBP**1**  Supplementary Data 1

Paper: PMC8209004
